Paper: PMC10647236
Gene lists read by software from the paper's tables and supplementary files (Rummagene). Names were converted to human gene symbols, whatever the organism studied; row order is not kept.

Column: sensors-23-08703.nxml--Label
Caption: is used for testing and verification. The details of the dataset are shown in **Table 2**  Setup of the fault dataset of bearingsC0C1C2C3C4C5C6
Genes (5): C2, C3, C4A, C5, C6
